Paper: PMC3933494
Source: Rummagene, which extracts columns of genes from supplementary tables. Genes are given as human symbols even where the study used another organism, and not in the table's order.

Column: epi-8-1347.nxml--Unnamed_0
Caption: and TMEM127, MetI values below 10% were obtained for all tumors and normal adrenals (**Table 1**)  Table 1. Results of methylation analyses in the tumors and normal adrenalsGenesymbolEGLN1MAXMEN1NF1RETSDHAF2SDHBSDHCSDHDTMEM127VHL
Genes (11): EGLN1, MAX, MEN1, NF1, RET, SDHAF2, SDHB, SDHC, SDHD, TMEM127, VHL
